Paper: PMC6088467
Source: Rummagene, which extracts columns of genes from supplementary tables. Genes are given as human symbols even where the study used another organism, and not in the table's order.

Column: SupplementaryMaterial_CLN.docx-1-LR_vs_DR_LS
Caption: SupplementaryMaterial_CLN – Supplemental material for A Novel Approach for Identifying Relevant Genes for Breast Cancer Survivability on Specific Therapies  Click here for additional data file
Genes (10): ACVR2B, CAPN1, DSCAM, IGF1, KMT2C, METTL6, RPS7, SDHD, UPF2, VPS26A

Column: SupplementaryMaterial_CLN.docx-1-LH_vs_DR_LS_LR
Caption: SupplementaryMaterial_CLN – Supplemental material for A Novel Approach for Identifying Relevant Genes for Breast Cancer Survivability on Specific Therapies  Click here for additional data file
Genes (6): ATP10A, HYCC2, LAMTOR1, NELFB, TRIB1, VAX2

Column: SupplementaryMaterial_CLN.docx-1-DH_vs_DR_LS_LR_LH_DS
Caption: SupplementaryMaterial_CLN – Supplemental material for A Novel Approach for Identifying Relevant Genes for Breast Cancer Survivability on Specific Therapies  Click here for additional data file
Genes (9): AKIP1, ANKLE1, CDC42BPG, CEP128, FAM114A1, FGF16, MGA, OR2G6, UPF3B

Column: SupplementaryMaterial_CLN.docx-2-LR_vs_DH_LH
Caption: SupplementaryMaterial_CLN – Supplemental material for A Novel Approach for Identifying Relevant Genes for Breast Cancer Survivability on Specific Therapies  Click here for additional data file
Genes (5): ANO8, RFT1, TSKU, VAX2, ZBTB43

Column: SupplementaryMaterial_CLN.docx-2-LS_vs_DH_LH_LR_DS
Caption: SupplementaryMaterial_CLN – Supplemental material for A Novel Approach for Identifying Relevant Genes for Breast Cancer Survivability on Specific Therapies  Click here for additional data file
Genes (5): ACVR2B, ARPC3, CAPN1, GYPC, TMEM128

Column: SupplementaryMaterial_CLN.docx-2-DR_vs_DH_LH_LR_DS_LS; SupplementaryMaterial_CLN.docx-3-DR_vs_DH_LH_DS_LS_LR
Caption: SupplementaryMaterial_CLN – Supplemental material for A Novel Approach for Identifying Relevant Genes for Breast Cancer Survivability on Specific Therapies  Click here for additional data file
Genes (5): FAM193B, FOS, IFNLR1, LHFPL1, RRAGC

Column: SupplementaryMaterial_CLN.docx-3-DS_vs_DH_LH
Caption: SupplementaryMaterial_CLN – Supplemental material for A Novel Approach for Identifying Relevant Genes for Breast Cancer Survivability on Specific Therapies  Click here for additional data file
Genes (5): CDC42EP4, SLC66A2, SOX18, TLK1, TRUB2

Column: SupplementaryMaterial_CLN.docx-3-LS_vs_DH_LH_DS
Caption: SupplementaryMaterial_CLN – Supplemental material for A Novel Approach for Identifying Relevant Genes for Breast Cancer Survivability on Specific Therapies  Click here for additional data file
Genes (5): ARSK, CEP164, PRMT1, PSTPIP2, WDR81

Column: SupplementaryMaterial_CLN.docx-3-LR_vs_DH_LH_DS_LS
Caption: SupplementaryMaterial_CLN – Supplemental material for A Novel Approach for Identifying Relevant Genes for Breast Cancer Survivability on Specific Therapies  Click here for additional data file
Genes (12): ACTN1, ARPC3, CNOT3, DSCAM, PPIB, PTMA, TAC4, TRAPPC10, UBLCP1, ZC3H11A, ZFP91, ZNF579
